Source: Rummagene, which extracts columns of genes from supplementary tables. Genes are given as human symbols even where the study used another organism, and not in the table's order.

Genes (8): ARF1 BCAP31 DPH3 EML4 FN1 PDIA4 SRSF1 TPM3
Column: 41467_2025_63918_MOESM3_ESM.xlsx-Supplementary_Data_7-Unnamed_4; 41467_2025_63918_MOESM6_ESM.xlsx-Figure_6-Unnamed_1

Paper: PMC12501074
